Paper: PMC7507059
Gene lists read by software from the paper's tables and supplementary files (Rummagene). Names were converted to human gene symbols, whatever the organism studied; row order is not kept.

Column: MGG3-8-e1391-s001.docx-0-Gene_symbol
Caption: Primer3, OligoCalc, OligoAnalyzer, and Primer‐BLAST (Owczarzy, 2018) online tools. Primer sequences are in Table **S1**  Table S1  Click here for additional data file
Genes (11): CD248 GAPDH ITGA6 PNO1 PRDX5 RPL27 RPL6 SNTG2 TNXB TRAF3IP2 UBXN6
